Paper: PMC4410586
Gene lists read by software from the paper's tables and supplementary files (Rummagene). Names were converted to human gene symbols, whatever the organism studied; row order is not kept.

Column: 12906_2015_592_MOESM1_ESM.docx-0-Unnamed_0
Genes (5): BAX BBC3 GAPDH PERP PMAIP1
